Gene lists read by software from the paper's tables and supplementary files (Rummagene). Names were converted to human gene symbols, whatever the organism studied; row order is not kept.

Genes (6): CAPN2 LPIN1 PLTP MCEE ABHD6 ANKRD2
Column: pone.0326128.s003.xls-Sheet1-Unnamed_0

Genes (6): PTGS2 PLTP LAMA3 ABHD6 LPIN1 GAPDH
Column: pone.0326128.s004.xls-Sheet1-S2_Table_6_DEGs_primer_information_tables_related_to_IMF_content

Paper: PMC12169570
